Source: Rummagene, which extracts columns of genes from supplementary tables. Genes are given as human symbols even where the study used another organism, and not in the table's order.

Genes (5): TP53 NRAS KRAS BRAF PIK3CA
Column: mmr-18-02-2191.nxml--Gene
Caption: KRAS mutations. KRAS, BRAF, Her-2, NRAS and PIK3CA mutations were shown in **Table IV**  KRAS, BRAF, Her-2, NRAS and PIK3CA mutations detected by NGS sequencingKRASBRAFHer-2NRASPIK3CATP53

Paper: PMC6072231
